Paper: PMC12353732
Gene lists read by software from the paper's tables and supplementary files (Rummagene). Names were converted to human gene symbols, whatever the organism studied; row order is not kept.

Column: fvets-12-1640229.nxml-Table_1-Antigen
Genes (9): PTPRC, CR2, CD9, CD4, CD5, CD8A, CD44, ITGB2, TNFRSF4
